Paper: PMC3045618
Gene lists read by software from the paper's tables and supplementary files (Rummagene). Names were converted to human gene symbols, whatever the organism studied; row order is not kept.

Column: gkq987.nxml--PDB_code
Caption: motifs binding 82 different ligands. The 10 most frequently occurring ligands are reported in **Table 1**  Name, PDB three-letter code and number of occurrences of the 10 most abundant ligands containing phosphate groups found in the PbMs data setFADPO4ADPPLPATPANPNAPNDPNADFMN
Genes (6): ATP8A2 CTNNBL1 FMN1 NDP NPPA WDTC1
